Paper: PMC11991990
Source: Rummagene, which extracts columns of genes from supplementary tables. Genes are given as human symbols even where the study used another organism, and not in the table's order.

Column: 12032_2025_Article_2686.nxml-Table_1-Gene
Genes (7): BCL2, CDH1, FOXA1, GAPDH, SNAI2, TP53, TWIST1

Column: 12032_2025_Article_2686.nxml-Table_2-Gene
Genes (7): ABCB1, BCL2, CDH1, FOXA1, SNAI2, TP53, TWIST1
